Source: Rummagene, which extracts columns of genes from supplementary tables. Genes are given as human symbols even where the study used another organism, and not in the table's order.

Genes (10): SOD2 STARD7 GSX2 CHAC2 GPX1 GSX1 SOD1 OGG1 GPX2 YAP1
Column: gkae632.nxml-Table_1-Gene

Paper: PMC11381349
